Gene lists read by software from the paper's tables and supplementary files (Rummagene). Names were converted to human gene symbols, whatever the organism studied; row order is not kept.

Genes (6): CDK1, CDK10, CDK12, CDK2, CDK4, MAP3K11
Column: Table1.XLSX-S32-Unnamed_2
Caption: Click here for additional data file

Paper: PMC9548569
